Paper: PMC11016508
Source: Rummagene, which extracts columns of genes from supplementary tables. Genes are given as human symbols even where the study used another organism, and not in the table's order.

Column: 10120_2024_1486_MOESM1_ESM.docx-3-Supplementary_Table_S4_Signature_genes_of_M1_and_M2_macrophages_in_extend_data_Figure_2C
Genes (10): APOL1 APOL2 APOL3 APOL6 IDO1 IRF1 PSMB9 PSME2 SLC2A6 SLC31A2

Column: 10120_2024_1486_MOESM1_ESM.docx-3-Supplementary_Table_S4_Signature_genes_of_M1_and_M2_macrophages_in_extend_data_Figure_2C_1
Genes (9): CCL13 CCL18 CCL23 CD209 CD302 LIPA MAF MS4A4A MS4A6A
